Paper: PMC9820221
Source: Rummagene, which extracts columns of genes from supplementary tables. Genes are given as human symbols even where the study used another organism, and not in the table's order.

Column: ijms-24-00386.nxml--Gene_Symbol
Genes (12): ADAM15, CCNE1, CDK2AP1, CEBPB, CYTH1, DNMT3B, HIVEP3, KEAP1, KLK4, NOTCH3, ORAI3, REPIN1
